Gene lists read by software from the paper's tables and supplementary files (Rummagene). Names were converted to human gene symbols, whatever the organism studied; row order is not kept.

Genes (48): ABCD3, ACAA1, ACTA1, ACTN1, ALAS2, ANGPTL4, ARCN1, ARHGEF2, ATF4, AURKA, B4GALT1, C2, CASP3, CDH16, CDKN1A, COL3A1, CXCL10, CYP1A1, F2, FABP4, FADS1, FDPS, GREB1, GSR, IL4R, JAG1, JUNB, KLK3, MAPK8, MX1, MYC, NDUFS3, NXF1, PAX6, PCNA, PDHA2, PGK1, POLR2H, PTPRC, SCP2, SHH, SLC19A1, SOCS2, STAT1, TFF1, TGFBR1, TJP1, VCAN
Column: 12967_2021_2834_MOESM6_ESM.txt--Genesignatures
Caption: significantly correlation between these genes and TME infiltrating cells (Fig. 8b and Additional file **6**)  Additional file 6: Table S6. The gene list and pathways related to each of the 5 hub genes

Genes (49): ABCD3, ACAA2, ACOT8, ADIPOQ, ALDOA, BRCA2, BTG2, C1S, CA12, CASP9, CCL2, CCNA2, CISH, CLASP1, CLDN7, COL5A2, CTNNB1, CXCL2, CYP51A1, DDIT4, FAH, HERPUD1, IL12B, IL6ST, ISG15, ITGA2, KLK2, MRTO4, NEUROD1, NFIB, NHERF1, NOTCH3, PDK1, PIK3R3, POLR2A, POSTN, PPOX, PRDX2, PROC, PSMD8, PTCH1, RHCG, SLC6A8, SMAD7, SPTBN2, TMED10, TNNI2, TSSK2, UQCRB
Column: 12967_2021_2834_MOESM6_ESM.txt--Unnamed_3

Genes (49): ACADL, ACOX1, ACSL3, ACTN3, ATF3, BAK1, C1S, CALR, CCL5, CCP110, CFB, COL5A1, COPB2, DCXR, DFFA, ENO1, FECH, FGFR3, FSTL1, GBE1, GRB2, IDI1, IFIT1, ISL1, JAG2, KIF11, MAL, MDM2, MYL1, NDUFS2, NHERF1, NOTCH2, NRCAM, OAS1, PARN, PIM1, POLR2G, PPARG, PSMD7, SLC27A2, SPRY2, STAT1, TGFB1, TGFBR3, TMEM97, TNP1, TOP2A, TPD52L1, TXNRD1
Column: 12967_2021_2834_MOESM6_ESM.txt--Unnamed_4

Genes (50): ACADM, ACSL1, APH1A, C1R, CASP7, CCNB2, CCNG1, CDC5L, CENPE, CLDN19, CYP1A2, EXOSC4, FBN1, FDFT1, FPR1, HBEGF, HK2, HMBS, HSD3B7, IFIT3, IL12A, IL1R1, IL2RA, KIF23, LIPE, LRPAP1, LYPD3, MMP14, MX1, MYB, NFKBIA, NFKBIB, NKX2-2, NOS1, NOTCH1, NRP1, PFKL, PIAS1, POLR2E, PRSS23, RAB14, RRP9, SDHA, SET, SMURF2, SOD1, TFPI, TNNC1, TPI1, ZPBP
Column: 12967_2021_2834_MOESM6_ESM.txt--Unnamed_5

Genes (50): ACOT8, ALDOA, ALS2, ANXA9, ATP7A, CA12, CAMKK2, CCL20, CD3E, CENPA, CFLAR, CKS2, COL1A1, CSF2RB, DGAT1, DHCR7, DLG1, DLL1, DPEP3, ECH1, F10, FAS, GCLC, GSTA3, GYPB, HES1, HSD17B4, HSP90B1, HSPA2, IFI44, IFIT3, MAP2K6, MMP16, PCSK1, PDE6B, PES1, PFKP, PGK1, PKHD1, POLR2J, RBP4, SCG2, SERPINE1, SMURF1, SNRPA1, STC1, TNFAIP3, TNFRSF4, TNNC2, UQCRC1
Column: 12967_2021_2834_MOESM6_ESM.txt--Unnamed_6

Genes (48): ABCC1, ACOX1, ADAM2, AKR1D1, ALAD, AMOT, ARF6, ATP6V0A4, AXIN2, BIRC3, BIRC5, BMPR2, CAT, CCND1, CD3D, COPB1, CYP2J2, DCLRE1B, ECI2, ENO2, ERO1A, FN1, HSD11B1, IFI35, IGFBP4, IL1A, LPL, MAPK9, MMP14, MYH3, NDUFA9, NKX3-1, NKX6-1, PDZK1, PLG, POLR2F, POLR2H, PTGS2, RAN, SIDT1, SLC7A5, SOCS1, SOCS3, SQLE, TFB2M, TJP1, TOB1, XBP1
Column: 12967_2021_2834_MOESM6_ESM.txt--Unnamed_7

Genes (49): ABCD2, ACSL1, ACTL7B, AKT1, ALAS1, ALDOB, ANXA9, C1R, CD28, CDC20, COL17A1, COL6A3, CPT2, CRYBG1, CTSC, CXCL1, CXCL8, CYP27A1, DNMT1, EHHADH, ETV4, EXOSC5, EXOSC9, FZD1, GADD45A, GPX4, HMGCS1, IRF7, LAMP2, MAP2K5, MYL11, MYO9B, NDUFS4, NTF3, PGM1, PMAIP1, POLR2C, PSEN2, RHD, SERPING1, SKIL, SLC2A2, SRSF2, STAT3, SYBU, TMPRSS2, TNFRSF9, UNC5C, VEGFA
Column: 12967_2021_2834_MOESM6_ESM.txt--Unnamed_8

Genes (49): ACSL3, ADGRG1, ADH1C, AGGF1, ALDH3A2, APPBP2, CASP8, CCL7, CD36, CELSR2, CTSL, DONSON, EGFR, FZD1, G3BP1, GAPDHS, GLRX, GSTK1, GYPA, HSPA5, IER3, IFIT2, IPO4, LYN, MAPK1, MPO, MYH9, NDRG1, NDUFS1, NECTIN1, NPY1R, NSDHL, OSMR, PEX1, PF4, PHLDA3, PLK1, POLR2K, PSEN2, RSAD2, SCN10A, SEC11A, SERPINE1, SHROOM2, SKI, TNNT3, TUBA4A, VEGFA, XBP1
Column: 12967_2021_2834_MOESM6_ESM.txt--Unnamed_9

Genes (50): ACVR1, ATF3, C4BPB, CCL22, CD83, CENPN, CLDN9, COL1A2, CYP8B1, DCX, DUSP6, EED, F5, FZD7, GPAM, GTF2H3, HCLS1, HEY1, HK2, HSD17B4, IFI44L, IGF2R, IL2RG, JUN, LSS, MIX23, MXI1, NDUFA2, NDUFAF4, NOTCH4, OAS2, PDZK1, PLCB4, PLCG1, PRDX1, RRAGD, SELENBP1, SERPING1, SLC1A5, SRPX, STARD7, TAP1, TAS2R4, THBD, TJP3, TNNT2, TTK, TUBA3C, TUBGCP3, UGDH
Column: 12967_2021_2834_MOESM6_ESM.txt--Unnamed_10

Genes (50): ADIPOR2, ALDOC, ASL, BCL2L11, BLVRB, BMPR1B, C2, CASQ2, CCL20, CCNE1, CDH3, CDKN2B, CKAP5, COL4A1, COPE, CPT2, CXCL11, DTNB, DTX1, EXOSC1, FGFR1, GINS1, GLI1, HK2, IFITM1, IFNGR1, IL18, LDHC, LEF1, M6PR, MDGA1, MET, MLYCD, MMP13, MVD, NDUFS8, NOC4L, NPM1, NRIP1, PGR, PKM, PMEPA1, PNPLA8, POLR2D, PRC1, PRDX6, SCG5, SPCS1, TAP1, TRIB3
Column: 12967_2021_2834_MOESM6_ESM.txt--Unnamed_11

Genes (50): ACAA2, ACTC1, AXIN1, BUB3, CCR7, COL4A2, CRTAM, CTNND1, CXCL3, CYP4A11, DDX25, DLL1, EIF2AK2, EPHX1, ERCC3, ETV5, EXOSC5, F12, F7, FOXA2, GCLM, GINS4, GPI, GSK3B, GYPE, HK2, HTR1D, IFI27, IRS1, LDLR, MAF, MCL1, MLPH, MYC, NCOR2, NDC80, NQO1, PEX11A, PHLDA1, PHYH, PPT1, RACGAP1, RET, SDHB, SFN, TFRC, THY1, TMEM8B, TNFRSF21, TYK2
Column: 12967_2021_2834_MOESM6_ESM.txt--Unnamed_12

Genes (50): ALAS1, AP3S1, ASNS, CCND2, CDH1, CFI, CTSS, DDB2, DDIT3, DECR1, EDN1, EIF3D, ETFB, FADS1, FZD5, GCK, GRPEL1, GYPC, H2AZ1, HSPB8, IFNG, IL13RA1, IL1B, IL2RB, IRF9, ITGB2, KIF11, LDHA, MAFF, MAP2K3, MAST3, MXI1, MYB, MYOM1, NKD1, NNT, PREX1, PRM2, PTPRM, RETSAT, RSAD2, SERPINE1, SLC27A5, SLIT1, SRM, THY1, TM7SF2, TXN, VCAN, ZMAT3
Column: 12967_2021_2834_MOESM6_ESM.txt--Unnamed_13

Genes (50): ACOX1, AKT2, AKT3, ALDOC, ARFGAP1, ARHGEF3, ATP5PO, BET1, CD3G, CD40, CDK6, CDKN1A, COL5A2, CTLA4, CYP7B1, DDB2, ECH1, EGR3, EPB42, EXT1, GSTM4, ICAM1, IGFBP3, JUNB, LGMN, LIG1, LIMA1, MAFB, MAML2, MMP2, MX2, MYL4, NFKB2, NUSAP1, OASL, PA2G4, PCSK9, POLR1C, SLC27A2, SLC2A1, SLC6A3, SOD2, SPTAN1, TCP11, TLR2, TMEM97, TPBG, WNT5B, XPO1, ZBTB10
Column: 12967_2021_2834_MOESM6_ESM.txt--Unnamed_14

Genes (50): ACADM, ATP5MC3, C3, CD86, CKS2, CLCN3, CLDN8, CUL1, CXCL9, CYP27A1, CYP2C18, DIABLO, EBP, ECI1, EGR3, EI24, EIF2AK2, EPHB4, FBL, FEN1, GNL3, HEY2, HMGCR, IFNGR2, IFRD1, INS, IRF1, ITGAV, KRT19, MAD2L1, MYBPH, NFIL3, NOTCH1, NUMA1, P4HA1, PEX13, PIAS2, PLG, PPBP, PRDX4, RAC1, SIPA1L1, SLC25A10, SLC4A1, SMAD1, TGFBI, TNFAIP2, VCL, WFS1, XPC
Column: 12967_2021_2834_MOESM6_ESM.txt--Unnamed_15

Genes (50): ADM, AP2S1, ARL3, ARRB2, BAX, C1QA, CD83, DCBLD2, EIF4A1, ELOVL5, F9, G0S2, GUSB, HADH, HBEGF, IFIT2, IL10, IL10RB, IL6, JAG1, KIF2C, LRIG1, MCM2, MYH7, NDUFS7, NOLC1, NR1D2, NRP2, OAS3, PAPOLB, PCNA, PDX1, PERP, PEX14, PEX26, PLOD2, PSENEN, PTS, RHCE, RIPK1, SCD, SELENOS, SERPINA5, SHROOM2, SMAD6, SPARC, SPCS3, SPTBN1, SRPRB, TGM1
Column: 12967_2021_2834_MOESM6_ESM.txt--Unnamed_16

Genes (50): ABCC8, AGXT, AKT1S1, ATP5F1A, ATRN, BIK, CANX, CASP1, CLTC, CTSO, CXCL10, CYB5A, DDIT4, DNAJB9, FABP1, GABRA3, GHRL, IDH1, IKZF2, IL1B, IL6, INSIG1, JUNB, KCNJ8, KDM4B, KIF2C, KLF6, LUM, MAML1, MCM4, MKI67, MYH8, NECTIN3, OAZ3, OLFM1, P4HA2, PCDHB1, PDLIM1, PFKFB1, PMVK, POLR2I, PPP1R15A, RHAG, SCP2, TLE3, TNFSF10, TUBA4A, UBE2N, WDR43, WNT5A
Column: 12967_2021_2834_MOESM6_ESM.txt--Unnamed_17

Genes (50): ACOX2, ACTN2, ACTR2, ANXA2, AP2M1, APP, ATF3, AURKB, BCL10, BIRC3, CTSV, CUL1, ENO1, FABP2, GZMA, HSD3B7, IAPP, IL10, IL1A, IL1R2, IRF8, IRF9, KAT2A, KIF5B, LAMC1, LYN, MCM5, MVK, NAP1L1, NDUFV1, NECTIN2, NGLY1, NPY1R, PEX7, PGAM1, PGR, PHF7, PSAT1, RABEPK, SORBS1, SUPT4H1, TAL1, TAP1, TGIF1, THRB, TLE1, TLR2, TMPRSS6, TSPYL2, TXNRD2
Column: 12967_2021_2834_MOESM6_ESM.txt--Unnamed_18

Genes (50): ACADS, ADAM9, ADD3, BAX, BID, BIRC3, CBX3, CD4, CLDN14, CORO1A, COX5B, CROT, CXCL10, DGAT1, EPHX1, FURIN, GAS1, GNAI1, GNPAT, HADH, IL1R1, IL3RA, JAG1, L1CAM, LAMTOR5, LOX, LPL, MARCHF8, MCM7, MMP9, NFYA, NOP16, ODF1, PFKP, PLAUR, POLD3, PRKAR2A, PYGB, RER1, RHOBTB3, SCNN1A, SP110, SRP9, TNFRSF18, TNNI1, TPX2, TTK, UBE2J1, WNT2, YPEL1
Column: 12967_2021_2834_MOESM6_ESM.txt--Unnamed_19

Genes (49): ABCD2, ACRBP, AK4, APC, ATF3, CALM3, CALR, CCT3, CD69, CDKN1A, CDKN1B, COL3A1, CRYAB, CYP39A1, DDX60, DHRS3, DTX4, ELK4, FASTKD4, FGF9, FLOT2, G6PD, HIBCH, IFI44, IFNAR1, KIF1B, LAMC2, LCAT, LCK, LDHA, MELK, NEUROG3, PLG, POLR3GL, PROZ, PTPRC, RYR2, SC5D, SESN1, SMAD3, SMC4, SPTB, TPD52L1, UCK1, UQCRH, WNT6, XBP1, YWHAB, ZFP36
Column: 12967_2021_2834_MOESM6_ESM.txt--Unnamed_20

Genes (49): ABCA3, ABCC4, AREG, ARF1, ATXN1, BST2, BUB1, C1QBP, C1QC, CASP3, CCN2, CEP250, DCBLD2, DDX18, ECM1, ELOVL2, FADS2, FAM162A, FDXR, FKBP1A, FOXO1, GADD45A, GDNF, HMGCL, HRAS, ICAM1, KHSRP, MMP1, MMS22L, MSRA, MTHFD2, NCK1, NDUFA1, NKX6-1, P4HA1, PLAUR, POLR3C, PTCH1, SAP30, SCP2, SGCG, SLC25A17, SLC35D1, SPP1, THY1, TNFRSF1A, UBE2L6, UROD, YBX2
Column: 12967_2021_2834_MOESM6_ESM.txt--Unnamed_21

Genes (50): ADAM19, AKAP7, AKT3, ATP5F1C, C2, CAMK1D, CAP2, CCRL2, CENPF, CFB, CSNK2A2, CYP7A1, DDIT3, DECR1, DNAJC3, ELOVL5, FADS2, GSS, GTF2B, HBQ1, HMGCR, HRC, HSD17B11, IL17RB, INHBA, JUN, MAP3K7, MBP, MYD88, NAA38, NCOR2, NF1, NIP7, NRP1, OCRL, PAFAH1B1, PDK1, PEX2, PFKFB3, PIDD1, PMM2, PPARD, RASGRP1, RET, TAGLN, TIMP1, U2AF1, USP18, VASP, XAF1
Column: 12967_2021_2834_MOESM6_ESM.txt--Unnamed_22

Genes (50): ACAA1, ACVR1B, ALDH1A3, AMBN, AQP9, ATP5F1B, ATP8B1, BMP1, BMPR1A, CDC42EP2, CDKN1B, CDKN2C, COL7A1, DCAF11, DKK4, DPP4, EGR3, EXOSC2, FAM162A, FMO3, GCG, HACL1, HLA-A, HSD17B7, ICA1, IDH1, ITGB1, KAT2A, NAA11, NASP, NRIP1, OLR1, PIKFYVE, POLR1D, PRDM2, PSMB8, RACGAP1, RASA1, SAT1, SLC2A3, SP110, SRXN1, TFPI, TMBIM6, TNNT1, TPBG, UBE2L3, VEGFA, VLDLR, WDR74
Column: 12967_2021_2834_MOESM6_ESM.txt--Unnamed_23

Genes (50): ANXA13, ASS1, AZGP1, BNIP3L, BYSL, CDKN2A, CENPE, COX7B, CSF3R, CTNNB1, DES, DPP4, EFNA5, EREG, ERMAP, ETS2, FOS, HAO2, HDAC2, HEYL, HIPK2, IDH1, IFIH1, IL1B, ITGB2, KIF3B, KLK1, LFNG, LOXL2, ME1, MON2, NCBP2, NOP14, NQO1, NUDT21, OASL, PDGFA, PIPOX, SDC1, SSBP1, TALDO1, TBK1, TFF1, TNF, TOGARAM1, TSPAN1, TULP2, VWF, WARS1, ZYX
Column: 12967_2021_2834_MOESM6_ESM.txt--Unnamed_24

Genes (50): ABHD2, ACTN4, ACTR3, ADAD1, ADAM8, AEN, AKR1C3, ARFGEF2, ATF6, BATF3, BCL2A1, BST2, C3AR1, CCDC88A, COL6A2, DKK1, EGLN3, EIF2AK1, FGA, GSN, HIPK2, HLA-DQA1, HSD17B11, HSPD1, ITGB3, KIF23, KLKB1, MAPT, MGLL, MYOZ1, NELFE, NUP205, OXSR1, PAX4, PEX6, PSMB8, PTK2, RTN1, SCD, SDC2, SDHD, SERPINA10, SKP1, SLC34A3, SREBF2, SRSF1, TAP1, TFF3, TPI1, TST
Column: 12967_2021_2834_MOESM6_ESM.txt--Unnamed_25

Genes (50): ALOX12B, APP, BHLHE40, CD1D, CD59, CLDN4, CPOX, CRAT, CRMP1, CYCS, E2F1, E2F5, ERO1A, F11, FKBP4, GLRX2, GNA15, GTF2F1, HYOU1, IFI44L, ITGAV, KIF15, KLF10, LGALS3BP, MCCC1, MLYCD, ORC6, P4HA1, PC, PCYT2, PLK4, PPM1D, PPP1R15A, RBX1, REG1A, RYR1, SAT1, SCNN1A, SLC22A1, SLCO2A1, SLPI, SMAD3, SOD1, SYCP1, SYT13, TCF7, TCP1, TMED2, TNFSF10, UBE2C
Column: 12967_2021_2834_MOESM6_ESM.txt--Unnamed_26

Genes (50): ABAT, ACSS2, ACTR2, ADAR, B4GALT7, BIRC5, BMP2, CADM3, CALCB, CASP6, CD80, CMKLR1, CR2, CSRP3, CXCL1, DBI, DDX4, ERCC5, FOXO3, GNPAT, GSTM3, GSTO1, HMOX2, IFITM3, KDM3A, MCM2, MCM6, MPP1, MYD88, MYH9, NAPG, NDUFA6, NOP2, PCBD1, PCNA, PEX11B, PGLYRP1, PGM1, PRKG2, PTGER2, RAB27A, RRP9, SCGN, SLC27A2, SLC7A1, TCF7L2, THBD, THBS2, WNT1, ZC3H12A
Column: 12967_2021_2834_MOESM6_ESM.txt--Unnamed_27

Genes (50): A2M, ADAM12, ARG1, ARRB1, ATF3, BTG1, CCND3, CCNG2, CNTROB, COL16A1, DDX60, DENND5A, DHCR24, EIF3B, ENG, FBP2, FES, FGGY, FLNB, FURIN, GCNT1, GLRX5, HLA-DRA, HNF1A, HSD3B1, HSPB1, IDH1, ISG20, ITGA3, ITPR2, LIG1, LONP2, MCM3, MLF1, MMP11, MMP15, NDUFAB1, NOP56, NUMB, PLK4, PPAN, PTGER4, REEP5, RETSAT, SEMA3B, SOD2, SQSTM1, TMX1, VAV2, VEGFA
Column: 12967_2021_2834_MOESM6_ESM.txt--Unnamed_28

Genes (50): ABCA2, ADAM17, ADH4, APC, ATP2A1, BCL2L13, CDO1, CELSR1, COX8A, CSF2RA, CXXC1, ERCC1, FASLG, GBP2, GPER1, IDH1, IGFBP3, ITIH5, LAP3, LDHA, LFNG, LGALS3BP, LIF, MMP10, MMP11, NF1, NF2, NNMT, NOP56, NR4A2, PAM, PFKP, POLE, PSMD14, PTTG1, RUNX1, S100A10, S100A4, SLC25A4, SLC2A1, SLC2A4, SORD, SPRR3, SQSTM1, STXBP1, TEKT2, THY1, TSPAN5, TXNIP, XBP1
Column: 12967_2021_2834_MOESM6_ESM.txt--Unnamed_29

Genes (50): ACO2, ATP6V1B1, B4GALT1, CDK1, CELSR2, CHGA, CHPF, CKM, CNTFR, DVL2, EGR3, ERCC4, ETHE1, F8, FIS1, FMO1, GBE1, GBP4, GYS1, HAO1, IGFBP1, IL15, IL15RA, IL1A, IL2RB, IRF1, LLGL2, MSX1, NDUFB4, OSBP2, PHTF2, PPM1A, PRIM2, PRKCA, RCL1, RND3, RPS6KA1, SCAMP1, SLC19A2, SLC25A10, SNRPA, SPATA6, SPOCK2, SPR, STK39, SUCLG1, TLR1, TMEM158, TPM1, TSC1
Column: 12967_2021_2834_MOESM6_ESM.txt--Unnamed_30

Genes (50): ACHE, AGR2, ALDH9A1, ANK1, ATP5MC1, B3GAT3, CD44, CDC27, CDH2, CDKN2B, CNOT4, DTX2, ECH1, EDN1, F10, GADD45B, GAPDH, GPX3, HLA-G, IER3, IRF8, IRF9, KIF4A, LGMN, ME1, NAMPT, NEXN, NPM1, PEX16, PEX6, PGK2, PLPP3, PLSCR1, POLD4, PPARD, PTPN11, PWP1, RAB31, RAD51AP1, RELB, RTN4RL1, SERPINH1, SH3GL2, SVIL, TNFAIP3, TPD52, VDR, VNN1, VTN, XIAP
Column: 12967_2021_2834_MOESM6_ESM.txt--Unnamed_31

Genes (49): ABCB4, ABCD1, AIMP2, APEX1, BHLHE40, CBS, CDH1, CDH6, CHST12, CNTRL, CTSB, CYC1, DCP2, EHHADH, ESPL1, FAS, HLA-DMB, HPN, HSPA2, IDI1, KRT19, MAPKAP1, MMP2, MYBL1, MYOM2, NCOA6, NCSTN, NELFB, NFE2, NR3C1, NRP1, NUPR1, OPRK1, PCSK2, PDGFC, PHYH, PML, POR, PRDM1, PSMB9, RAB2A, RFC2, SCAF4, SHOX2, ST3GAL6, TIMP1, TP53, TRAF1, UPK3B
Column: 12967_2021_2834_MOESM6_ESM.txt--Unnamed_32

Genes (50): ACRV1, ACSL1, ADAM15, AHSP, ALDH9A1, ANGPTL4, APOH, B2M, BTG2, CCN5, CDK5R1, CDKN2D, COG2, COL11A1, CTSB, FBXW11, GALNT3, GAMT, GUSB, HAX1, HDAC5, HERC6, HS2ST1, ID1, IL18, IL7, INSM1, ITGB8, MAD2L1, MREG, MYL6B, NCOA3, NDRG2, NDUFB6, NOTCH1, OLFM1, PDIA6, PIM3, PLCB1, PML, PSMG1, RFC2, RPA2, RRP12, SERPINA1, SOD1, SULF2, TUBGCP5, TXNL4A, YTHDC1
Column: 12967_2021_2834_MOESM6_ESM.txt--Unnamed_33

Genes (49): ABCB1, ADAM10, ATP5F1E, ATP6V0D1, BAK1, BLVRB, CCND2, CD79B, CLPB, CTSO, DUSP1, EEIG1, ELL, ETS1, FASN, HADHB, HNRNPR, IFIH1, IGFBP2, IGFBP6, IL4, JUN, KIF4A, LEFTY2, MAP7, MBL2, MGST1, MLYCD, MPI, NEK2, PPARG, PPRC1, PRG2, PRODH, PSPH, PTAFR, PTK2, RAF1, RPA3, RRAD, SAMD9, SPTA1, SST, THBS1, TPM2, UPB1, VAMP3, VLDLR, YWHAG
Column: 12967_2021_2834_MOESM6_ESM.txt--Unnamed_34

Genes (49): ABCC1, ABCG8, ADGRL2, ADM, AHR, BRCA1, CAMK4, CD40LG, CDKN1C, CMPK2, COX5A, CRISP2, DCXR, DNAJB9, EBI3, ECH1, ECHS1, ELP4, ERGIC3, F13B, FAP, FLNB, FRAT1, GNPDA1, HADH, ISOC1, JAG2, KIF22, LGALS3, LYN, MAP2K3, MAP3K8, MAPRE1, MMP9, MSMB, MYL2, NAMPT, NDUFAB1, OPHN1, PREB, PRF1, PSMB2, RYR1, SERPINE1, SUV39H1, TAF10, TCOF1, TNF, UBE2L6
Column: 12967_2021_2834_MOESM6_ESM.txt--Unnamed_35

Genes (49): ACADS, AKR1A1, AQP9, ATF5, BGN, BNIP3L, CBLB, CD247, CDKN1A, CKMT2, CLTB, CSNK1E, DAP, DLG1, DOP1A, ETS2, FGD6, FKBP5, FTL, GATA3, GPD2, GPR19, HMMR, HPRT1, IFI27, IFITM3, INHBE, LAMB3, LDB1, LOX, LUM, MCM5, NINJ1, PDCD4, PLAUR, PTGES, RPTOR, RRM2B, SEC31A, SRPRB, STC2, TIMP1, TMPO, TNFRSF1B, TRIM33, UQCRC2, WNT7A, YWHAH, ZC2HC1C
Column: 12967_2021_2834_MOESM6_ESM.txt--Unnamed_36

Genes (49): ADAR, ADIG, AFAP1L2, AKAP4, ANXA5, ATOX1, ATP2B4, BCL2L11, BHLHE40, BIN1, BRCA2, CA2, CALCR, CCND1, CFL1, CLDN11, COX6A1, CRLF2, CTSV, CXCL6, DPYSL2, EPHX2, F3, FOS, GCK, GOSR2, HERC3, HK2, IGFBP3, IL2, ISOC1, KPNA2, MCM6, NDRG1, NFKB1, PAK3, PDK4, PDP1, PPFIA4, RAB31, RBPJ, RETREG1, RTP4, SERPINH1, SLC22A4, SLC29A3, SUPT5H, UBE2T, VAMP4
Column: 12967_2021_2834_MOESM6_ESM.txt--Unnamed_37

Genes (47): ABCD1, AHCY, ATP5F1D, B3GAT1, BCL2L1, BTG3, C4BPB, CBX3, CCNA1, CDH4, CDK4, CDKN3, CLIC2, ECHS1, EDN2, FSTL1, FZD8, G6PC2, HLA-DMA, HSD17B10, HSPA9, IGFBP4, IL2RG, INHBA, LHX2, LY6E, MMP8, MYH1, NIPBL, NME1, NR1H4, PGM3, PLK1, PPFIA4, RPA3, S100A10, SDC4, SERP1, SIAH2, SPP1, STAT2, STK25, TJP1, TNFRSF1B, TP53INP1, VPS4B, WDR90
Column: 12967_2021_2834_MOESM6_ESM.txt--Unnamed_38

Genes (47): A2M, ALDH1A1, CCT6B, CD14, CD160, CDC25A, CDK1, CHKA, CHPF2, COMT, COX6C, DNAJC12, EGLN2, EGR1, ENO3, ETV1, F2R, FBXW7, GABARAPL1, GPRC5C, HMGCL, HOMER2, HSPA5, IRS1, MAFF, NAPA, NFKBIA, NFYB, OSM, PEX14, PEX19, PKLR, PLEK, PLK1, POSTN, QDPR, RASA1, SAMD9L, SLC20A1, SNAPC5, SNRPD1, STAT1, STAT2, TP53, TRAF2, TRAK2, ZNF185
Column: 12967_2021_2834_MOESM6_ESM.txt--Unnamed_39

Genes (47): ACADVL, ACSL5, ADIPOR2, AOX1, ATP5PF, C5, CDK9, CLEC4A, CS, CXCL9, DDIT4, EEF1B2, EGLN3, ELL2, ERCC2, FLII, G6PD, GCLC, GNAS, GNGT1, GP9, GSTM2, H2AX, IL6, IRF4, LIF, LMO2, LY6E, MCM3, MMP10, MSX1, MYC, NEK2, NHP2, NPC1, PACRG, PHB1, PLK3, PTPN1, SATB1, SKP2, SLC19A2, SORBS3, SSRP1, THY1, TIAM1, TNFSF10
Column: 12967_2021_2834_MOESM6_ESM.txt--Unnamed_40

Genes (47): ACAT2, ALDH9A1, BNIP3L, CCND2, CDC25B, CFB, CLDN8, DCTN1, ECH1, FXYD1, GSG1, H2AX, HEY2, HSD17B11, HSD17B4, HSPD1, ID3, IFITM2, IL10RA, KEL, LGMN, MASP2, MCM4, MDH2, NDUFB3, PLAUR, PTPN2, RASA2, RFC3, SBNO2, SLC1A4, SLC22A12, SLC2A3, SPP1, SRGN, SRP14, STX7, TIAM1, TNF, TNFSF15, TOP2A, TSPAN13, UAP1, UBE2N, WASF1, XPC, ZC2HC1C
Column: 12967_2021_2834_MOESM6_ESM.txt--Unnamed_41

Genes (46): ADCY2, AK1, AMACR, AVPR1A, BMPR2, C3, CA4, CAD, CASP4, CDK4, CHST6, CXCL12, DDAH2, DHCR24, EDAR, EVL, FGG, FHL2, FZD2, HELZ2, HEY1, IDH3B, IFNGR2, IGFBP3, IL1B, INHBA, JUNB, KDM6B, MCM6, NOG, NR4A1, NTNG1, PLA2G4A, PLK4, PNP, RANBP10, RPA2, SEC22B, SEC24D, SLC25A1, SLC7A5, SPMAP2, TNC, TOP2A, TPM3, TSPAN7
Column: 12967_2021_2834_MOESM6_ESM.txt--Unnamed_42

Genes (46): ACADL, ADGRE1, ADH1C, ARID4B, BCL2, BIRC5, BMPR1A, C8A, CDC6, CDKN1B, CLDN15, CSF1, CXCL11, CYP46A1, DMD, DUSP2, ELOA, ELOVL5, F2, GLS, HDAC11, HGFAC, HSPA4L, ITGBL1, KCNMB1, LMAN1, MAP3K8, NFIL3, NFKB1, OGDH, PGLS, PLSCR1, PTPA, RAB31, RPL18, SCUBE1, SSR1, TFPI2, TLR3, TNFRSF12A, TRIAP1, TRIM10, TRIM21, TRIO, VPS45, XBP1
Column: 12967_2021_2834_MOESM6_ESM.txt--Unnamed_43

Genes (45): ADH7, ARHGEF11, BAK1, CASP4, CCNB2, CCNF, CDC34, CLU, CREBBP, CST8, CX3CL1, EDEM1, EMP1, F11, FOS, IFNGR2, IGFBP3, IL12B, IL18R1, LIF, LPAR1, LSP1, MYBBP1A, NDUFB8, NID2, NUDT19, PEX13, PGAM2, PGK1, PKP3, PLAU, PMAIP1, PMEPA1, RHOB, SLA, STX16, TAF12, TENT5C, THBS3, TOB1, TRIM21, TSPO2, USP18, VAV3, ZAP70
Column: 12967_2021_2834_MOESM6_ESM.txt--Unnamed_44

Genes (45): ADAM9, AREG, CCND2, CD74, CDADC1, CHRNB1, CHST1, CROCC, CSF1, CYP26A1, CYP26B1, DCC, DDX18, DDX39A, EDC4, ERRFI1, FGF6, GRPEL1, ID2, IDH1, INPP4B, ITGB5, KATNB1, MCM5, MMP14, MYC, NDUFA6, NECTIN4, NELFCD, PARP14, PRDX5, PRKCA, PTGS2, PTS, PTX3, RBPJ, RHOB, RRM2, STAG3, STX4, SURF1, TNF, UROS, UTP20, YKT6
Column: 12967_2021_2834_MOESM6_ESM.txt--Unnamed_45

Genes (44): APAF1, CD40, COX6B1, CRAT, CTPS1, CTSC, CXCL6, ECSIT, EIF2AK3, EPSTI1, FKBP5, FOSL1, GPC1, GPX3, GSN, HHEX, HK1, HMGB2, HSPA1L, HSPE1, JAM3, KIF5C, KRT4, LMNB1, MAOA, MCCC2, MGMT, MMP3, OVOL2, PEX11A, PF4, PPP1CA, PRC1, PRMT3, RPS2, RRP12, S100A1, SNX2, SPEG, STK25, TAF13, TRIB3, TRIM26, XK
Column: 12967_2021_2834_MOESM6_ESM.txt--Unnamed_46

Genes (44): ACLY, ANLN, ARFGEF1, BUB1B, C1S, CAPN2, CDH11, CITED2, CXCL13, CXCL16, E2F3, ETFBKMT, FARSA, FHL1, GBE1, GFUS, GLRX, GSTM3, HAO2, HSD17B6, IDE, LDHA, MTHFD2, NDUFB5, NR4A1, PARP12, PDAP1, PDGFA, PDGFRB, PRKCE, RALB, SELENOP, SERPINA6, SIAH2, SLC25A23, SNCA, SPTBN1, TAF6, TNFRSF9, TRAF2, TRIB2, TSKU, USP15, VIM
Column: 12967_2021_2834_MOESM6_ESM.txt--Unnamed_47

Genes (42): ABCB1, ACTN3, ADCY9, ALG1, ARF1, B2M, CAPG, CAVIN2, CDK5RAP2, CLTA, COXFA4, CR1, DNAJB8, EPHX2, GNMT, HSD17B7, INSL5, ISG20, ITGB4, JAG1, KIF15, LOXL1, LTBR, LYN, MAP3K6, MARK3, NDRG1, NDUFS2, NMI, PLAT, RFC3, RIGI, RUVBL2, RXRA, SDCCAG8, SLC23A2, SLC7A11, SRPRA, TAF9, TNFRSF12A, TSPO, WWTR1
Column: 12967_2021_2834_MOESM6_ESM.txt--Unnamed_48

Genes (44): ACTG1, ACVR2A, BCAR3, BCL3, BLVRB, BSG, CCL4, CCND2, CHEK1, CLN5, DUSP6, EZH2, FAS, FBLN5, FN1, GALK1, GFPT1, GP1BA, GTF2A2, IL13RA2, IL15, KRT19, LAS1L, LTBP1, MCEE, MKNK1, NDUFB1, NOLC1, PCP4, PEX5, PRDX5, PRNP, RALGDS, RASA1, RASGRP1, RNF31, RNPS1, SCARB1, SMC3, SSR1, ST3GAL4, TCAP, TMPRSS3, UBAC1
Column: 12967_2021_2834_MOESM6_ESM.txt--Unnamed_49

Genes (43): ACAT2, AKT2, BCL10, CA1, CAMK4, CDK1, CFHR2, CHEK1, COL12A1, COX4I1, CTSH, EIF2S1, ERN1, GCH1, GLA, HACL1, HLA-C, IL17RA, IPCEF1, ITGAV, JAG1, KMT2D, LDLR, LTB, M6PR, MUC1, MYLK, NLRC5, PEMT, PENK, PRPS1, PUS1, PXMP2, SELENOW, SERPINA3, SERPINB2, SERPINB5, THBS1, TUBGCP2, UBE2S, VPS37D, WSB1, XIAP
Column: 12967_2021_2834_MOESM6_ESM.txt--Unnamed_50

Genes (43): ABCG4, ALDH1A2, AUH, B4GALT1, BBOX1, BDKRB1, CA2, CASP1, CCL2, CHCHD10, COX7C, CXCL10, DGKA, ELN, ESPL1, FKBP14, FNTA, GOT1, GPD2, HSPE1, IFNGR1, IRF1, IRF4, KAZN, LGMN, LPIN1, MAOA, MYL3, NME1, NMI, NR1I2, NSD2, OLR1, PTEN, PYGM, RANBP1, RBPMS, SGMS1, SMC4, SQSTM1, TIMP1, TMEM8B, WFS1
Column: 12967_2021_2834_MOESM6_ESM.txt--Unnamed_51

Genes (43): AK2, ARHGDIA, BSG, CACNA1A, CCR5, CDH11, CFH, CST7, CTNNB1, CYFIP2, FADS2, FBXO6, HDAC1, HMGB3, HPGD, HRH1, IDO1, IL9R, KYNU, LAMA3, MAK, MAP1S, MAPT, MCM5, MDH1, MKI67, MYH7, NR0B2, PDK1, PYGM, RCAN1, RNMT, RXRB, SLC27A2, SLC29A2, SPARC, STC1, TRIM14, TSPO, UQCRFS1, USO1, ZBTB17, ZC3H14
Column: 12967_2021_2834_MOESM6_ESM.txt--Unnamed_52

Genes (43): ALDH1A3, ALDH9A1, APOE, ARHGAP27, BRDT, CD40LG, CDC20, CNBP, COIL, COMP, DBF4, DCTPP1, DHPS, DUSP2, ERCC2, F3, FH, FKBP4, FN1, FOXO3, GPX8, GRK2, IARS1, IRF1, KLF4, LDB3, PDLIM3, PSMB10, PSMC2, RGN, RGS4, RSU1, SDHC, SLC35A3, SPDEF, STAM2, TDRD7, TFRC, TSG101, UBE2D3, WIPI1, WLS, ZNF292
Column: 12967_2021_2834_MOESM6_ESM.txt--Unnamed_53

Genes (43): AMMECR1, APOA1, ATP6V1F, BST2, BTG1, C8B, CD36, COL5A2, COX6A2, CXCL11, CXCL12, DHX58, DNM1L, DOCK4, EHD1, FGF17, GALK1, GSR, HLA-DOA, HMGCS2, HSPB1, ICAM1, IP6K2, KLF1, LTBP2, MSH2, PHKG2, PLK1, PNRC1, POLE4, PPIF, PRDX1, PTGFR, RBBP8, SERPINE1, SPOCK1, SUPV3L1, TACC3, TLR7, TNFRSF12A, UBE2E1, UQCR10, YIF1A
Column: 12967_2021_2834_MOESM6_ESM.txt--Unnamed_54

Genes (42): ADA, ADD1, ALAD, ANTXR2, BMP1, CA2, CCL2, CDC27, CDKN1C, CLDN18, COX7A2, DDIT3, DHRS3, EGFR, FABP3, GJB3, GLMN, IER2, IKZF4, ITGB7, KCNN1, KIF2C, KRT8, LAMP2, LMAN1, MCM2, MYC, OPTN, PARP9, PLIN2, PTGIR, PTPN21, RHOA, SAC3D1, SATB1, SERP1, SLC6A12, SORD, STAT2, TANK, TMPRSS3, VPS37B
Column: 12967_2021_2834_MOESM6_ESM.txt--Unnamed_55

Genes (41): ANGPTL4, AP3S1, C9, CD55, CDKN2C, CSRP2, DIO1, DKC1, DLGAP5, GBP4, GCH1, GPD1, GSTK1, GTF2F1, GUCY1A1, HLA-F, HMOX1, IL32, IL6, IMP4, INCENP, IRAK4, KAT2B, LIFR, MAL2, MYL7, NT5C3A, PNPT1, PRKAR2B, PRLR, PSMB9, RARA, REL, RPL39L, SAMHD1, SELENOP, SUCLG1, TIMP2, TNFSF9, TRIB3, YIPF6
Column: 12967_2021_2834_MOESM6_ESM.txt--Unnamed_56

Genes (41): ABCG4, ACO2, APOBEC3G, ARFIP1, ARHGAP5, AURKB, BTG2, CALCRL, CD9, CDKN1B, CFLAR, CITED2, CREG1, CSF2, DHRS7, EIF4EBP1, GJA1, GRWD1, HERC6, HLA-E, IFI44L, IL17RB, ITGB5, KLK8, LAMA3, LEPR, NARF, NDUFS6, NFIL3, PLPP1, PROS1, RFC4, RGS16, SLC1A4, SLC25A4, SLC2A5, SNAPC4, TIAM1, TRIM25, TSC1, VLDLR
Column: 12967_2021_2834_MOESM6_ESM.txt--Unnamed_57

Paper: PMC8077736 (part 1 of 3)
